Paper: PMC6331557
Source: Rummagene, which extracts columns of genes from supplementary tables. Genes are given as human symbols even where the study used another organism, and not in the table's order.

Column: 41598_2018_Article_36490.nxml--Location
Genes (5): CD80, POGLUT1, TMEM39A, TIMMDC1, ARHGAP31
